Paper: PMC9279568
Gene lists read by software from the paper's tables and supplementary files (Rummagene). Names were converted to human gene symbols, whatever the organism studied; row order is not kept.

Column: fncel-16-913009.nxml--Primer
Caption: real-time PCR was conducted. The primer sequences used in these experiments are listed in **Table 1**  Sequences of primers used for quantitative RT-PCR analysisVIPR1CALCBTACR1TAC2TAC4
Genes (5): CALCB, TAC1, TAC4, TACR1, VIPR1
